Paper: PMC13464226
Source: Rummagene, which extracts columns of genes from supplementary tables. Genes are given as human symbols even where the study used another organism, and not in the table's order.

Column: mmc1.xlsx-splitPP1RRP1B_MQ_output-Unnamed_6
Genes (1256): DHX30 DARS1 SMARCA1 RFT1 DNAAF5 MRPS26 STOML2 STRBP TRIP13 PLEC EEF1G RPL34 RPS2 UTP18 RPP30 PSMA3 USP9X HSPA9 TRIP12 ZMAT2 ELOA POP7 UMPS GALK1 EXOSC6 IMP3 GPX4 ACSL3 HSF5 PGAM5 DYNC1LI1 EIF4G2 KRT78 ATP5F1A USP7 PPIA EXOSC8 POLA1 CCT2 NIP7 PHF2 PSMD2 DKC1 PTMA CWC27 SMCHD1 MPHOSPH10 DHCR7 ZC3H11A COIL PLXNB2 TMBIM6 YLPM1 SLC25A5 MRTO4 ACACB NPM3 SERPINH1 BRI3BP RRS1 AASDHPPT PSMD7 ERLIN1 ISG20L2 COQ5 EBNA1BP2 PYCR3 HEXIM1 SMARCE1 ADAR LMNB1 XPO7 H4C1 CENPB LAS1L TRIM25 TRMT1L ZFP91 EEF2 DNM1L NELFE MRPL23 PPP1R9B XAB2 CKAP5 PYM1 BUD13 KNOP1 NOL12 CTNND1 FSCN1 SSR4 S100A8 MAP2K7 WIZ ZC3HAV1 BLM FABP5 DCD MRPS17 CSNK2B NIFK NAP1L4 KRT10 CWF19L2 RCC2 UBR5 RPL23A RB1 CDT1 TUBGCP6 PCCB EP400 SNX2 MSMO1 RPL7 FBL CLASRP PELO TP53 EPPK1 AHNAK LMF2 DIDO1 NUP93 TTF2 G3BP2 POLD3 DDX27 SLC38A2 PSMC4 MRPS27 YWHAZ AATF RPL22 RANBP2 BUD31 CDK9 PRPF4 HNRNPH3 SKP1 DCTN1 IDI1 DHX15 TAF15 CDC5L PABPC4 PHF3 SRFBP1 DNAJC10 LYPLA2 RPS16 PANK4 MALSU1 CHLSN CTPS1 SUB1 NUP153 EPB41L3 MCM3 ARF4 PRDX6 EIF2S1 SLK ALYREF KRT18 ZNF384 MAT2A RPS9 GBF1 HIGD1A GIGYF1 CTTN TRMT2A CRTAP C16orf96 PDS5A RPL35A RPL31 WDR73 MED16 OAT MAK16 BCAS2 SNRPF FTSJ3 SLBP KAT7 PDCD6IP NSF SLC16A2 WDR3 RBM14 VPS4B RPL32 TMEM165 CSE1L RPL3 POP1 CHD4 MGST1 TSLIG3A DDX6 PPIL3 PUS1 RBM10 TUBB3 BTF3 KHDRBS1 ZNF512B TYW3 RAPGEF6 PSIP1 COPG1 LMNA WDR82 DAD1 ZNF326 SLC35F2 TARDBP AURKB PRSS3 KPNB1 DDX54 TGM3 GTF3C5 UBR4 PHF10 ILF3 BRIX1 RPA3 GTF3C1 FLOT1 MRPL22 UQCRC2 SLC25A13 H3C15 CAD SIN3A GPALPP1 CSTA RPGRIP1 RPLP2 HSPE1 RPL17 SCGN RPL19 SMC3 MCM6 NOP58 ZNF407 ABCF3 MYO6 MT-CO2 HNRNPDL FUBP3 MRE11 SFXN1 CPVL PBRM1 NLRP7 SDF2L1 RAD18 PACS1 COPE LSM12 RANBP1 DSTN NUP188 RRP7A NUSAP1 TUFM HNRNPF ATXN7L3B FLG WAPL VARS1 SBSN MRPS14 ZG16B HMGB2 NCAPD2 SPTLC1 CHCHD3 DMBT1 ALDH18A1 FLNB NDUFA8 CENPT LMAN1 RPS17 PSMC2 PCCA PRPF38A MLEC UGDH RPA1 G3BP1 CTR9 WDR36 IPO4 C1orf35 SMC4 CALML5 RPS6KA1 CIAO2B PFKP HNRNPL SNRNP200 NUP107 NGDN FLNA PSMD9 DCLRE1A SPTBN1 PDCD11 PDAP1 NAT10 CTSD C1orf198 HP1BP3 RPL8 CPSF7 EFTUD2 PRPF8 KRT6C ZFR KDM3B CMTR1 PLXDC2 HNRNPC POLR2A SYMPK MUS81 SLC16A1 USP36 NDUFS1 CLTB PPP1CB MRPS11 STEEP1 LRWD1 FLII TBL3 YARS1 ZNF24 EDF1 RPL23 ORC5 VDAC2 EIF4A3 SPTAN1 SNRPA1 GSK3B GCLM NOP53 PNO1 LGALS7 H1-2 RPS4X H1-10 NUP160 TRIR NOLC1 RPS15 ATP5F1B EXOSC1 UNC45A CHEK1 CHAMP1 TMED10 IGF2BP3 RPS20 HDGFL2 S100A7 DHX37 THOC2 HSDL1 DTYMK ATP5PO RBM4 LIMA1 CCDC150 TRMT6 USO1 SMARCAD1 RPS14 ADNP AK7 ELOB EIF3E EXOSC2 HSDL2 TECR ARL1 EEF1B2 HAT1 LDHA AIMP2 PLEKHA5 RER1 AP2M1 BRD2 MRPS22 RTN3 PES1 SSR3 THRAP3 ATP5PD MRPS34 MBOAT7 RBMX2 RTF2 FUS EMG1 CCT8 NCBP3 C1orf52 PABPN1 SART1 USP11 NUDC DLAT TOP2B BMS1 DDX21 DSP SNRPE PCBP1 UPF1 PGAM1 HELLS PHF8 MTFP1 YTHDF2 ITGA10 PRPF39 DEK CLPP RSL24D1 HSPB1 ATP5MG PSMD3 MMS19 FEN1 ATP5MK RTCB NOC3L EXOSC3 DIMT1 KRT9 VCP SNRPD1 WBP11 RPS5 GEMIN5 IPO8 RPL18A IPO7 COPB2 RP9 PRRC2A RPS15A CNN3 DCUN1D5 HSD17B10 JUP CCDC47 XRCC5 MED15 NCAPG KRI1 RPL15 KBTBD7 LONP1 AP3B1 NOL6 MRPS7 CWC22 ATP1A1 RHEB TBCD HMGCR TOMM40 NCLN TXLNB KRT17 TUBB HSP90AB1 SMC2 EXOSC9 TXN MRPS25 RPS27L AASDH CNOT1 XRCC6 NOC2L NDUFA6 MORF4L1 MGA USP10 SSBP1 EIF3F RCL1 SNRPA SART3 RACK1 GNL3 XRCC1 S100A14 GART PNMA8A TPX2 YWHAE PRPF3 NOP16 DDX50 DIS3 DDX47 TMEM245 ADSL UNG API5 PURA RANGAP1 YBX3 NOC4L PPIL1 OXA1L NOP56 SNCA RECQL5 CDK2 IGF2BP2 NOP2 TAGLN2 EXOC5 MAZ TNPO1 POLD2 MOV10 LARS1 RPL37A MAOA EPB41L2 IMP4 XPOT YWHAH RABL6 ELOC COPB1 SBNO1 ZNF629 ACACA MSH6 MRPS18B MCCC1 TMPO FKBP15 NOL8 YWHAQ AKT1 HLTF LBR HACD3 WDR70 TOP2A KPNA3 GTF2F1 HNRNPA0 MTA2 CDCA2 SIRT1 SLC39A14 CLCC1 EWSR1 CNOT3 ESF1 CAPN2 PPP1CA HSP90B1 AFF4 XPO5 SUCLA2 UBTF PFKL HNRNPUL2 RPSA SLC25A11 AIMP1 TUBB8 NCAPH KRR1 AP3D1 OGFR BAG2 RFC5 CYFIP1 RPL27 NAA10 RBBP4 ZRANB2 CCT6A CCT3 SPAG7 SKIC3 HSPD1 BAZ1B SF3B5 NONO DDX39A NUBP2 CCAR2 SLC7A5 EEF1D LRPPRC PRKDC RALY COPA CPSF1 DNM2 STRAP CDKN2AIP ACOT9 IK FAM76B COG3 RPF2 MRPS16 CLPTM1L HSD17B12 HSPA5 ITPA IQGAP1 DNAJA1 SLC25A3 SERBP1 LEO1 RUVBL1 RRBP1 BYSL SDHA CHTOP WDR12 TRMT61A SFXN4 DDX41 NME3 SLIRP TDP2 NPM1 GRWD1 TPR VDAC1 ZNF451 RRP8 TCEANC2 MCM10 PYGL EHMT1 HM13 EXOSC7 MACROH2A1 AHSA1 PPP1R11 STOM ATP5MF ATP5F1C DDB1 BZW2 MRGBP PSMA4 SAMHD1 HNRNPD RPL12 RPS23 C1QBP RPN2 EIF6 CDK1 ANKHD1 PRRC2C RPL29 SPART MKI67 MRPL41 RPL35 AIFM1 RPS8 TBPL1 DSG1 ARMC6 IFT70A CAND1 IDH2 CFL1 FRG1 GTSE1 EXOSC4 AKAP12 HSPA8 ZMYM4 TNPO3 SRPRB TOPBP1 KPNA4 SLC2A1 PSMC5 ARL2 SMC1A WDR55 PSMD11 CDC73 SURF6 VIM ATP5PB KARS1 HNRNPR POLDIP3 TUBB4A RPL5 LARP1 SRRT EIF3D PUM1 DDX5 NDUFB9 RPS7 ACTR2 RBX1 CKAP4 RBM17 RFC3 FBXL18 RRP36 AZGP1 MFAP1 YTHDC2 KIF14 RARS1 MATR3 YWHAG GNL2 KRT14 YBX1 ENSA ADGRL1 EIF3G DDX17 DIAPH1 OGT LPCAT3 GTF2E1 EXOC8 NUMA1 ADAM7 MTX2 PSMD1 GLO1 POLR2E LYAR MAP1B NOL10 POLR2K PHAX CDCA5 PPP1R26 NAMPT NOSIP ZNF281 UBE2S FOXK2 SLC25A24 CNP DYNLT1 MCM4 DDX56 HNRNPUL1 RPL10 S100A9 DDX46 POLR1A NDUFB10 WDR43 HSP90AA1 ELP1 DDX24 MCM2 ATP2B1 MYH10 RPL11 PSMD8 TUBB4B PPP1CC DDX20 C12orf43 EIF4A1 EIF4G1 SPNS1 EIF3B RRP1B SUPT5H SNRPD2 SF3B2 TMEM33 MRPS23 UTP4 PRRC2B MED23 TIMM29 DYNC1H1 DHX9 MRPL12 KRT5 SIGMAR1 DDX18 PSMD10 RPL36 ABCF1 U2SURP FARSA COPS3 EIF3I DHX33 XRN2 CFDP1 NAP1L1 HCFC1 PPP1R10 TOMM22 VPS51 ADISSP DDX42 FANCI FADS2 GANAB RPL18 CLSPN BOD1L1 FAR1 EME1 IMMT RPS13 NMD3 PCMTD1 FAM120A KRT1 RPP25L BLMH PRIM2 THEM5 RPL30 SNRPB2 MAD2L1 ERLIN2 UTP14A STAU1 NDUFS3 UBE2O NVL ATP1B3 BRCA1 HDLBP MTHFD1 ATP6V1H FASTKD4 PWP2 TRIM33 NTPCR SF3B6 CDS2 BOP1 CLTC RSL1D1 PPP1R7 RPL14 SMARCA4 ESS2 SURF4 SUGP1 HLCS MAGED2 NACA HMGA1 GTF2F2 PSMD6 PCMT1 LAMC1 RSBN1L MT-ATP6 EIF2B4 FAM234B PPM1F PSKH1 GTF2I RPS11 PINX1 PKP2 EIF2AK3 KIF4A PCNP RLF SF3B3 PSMB1 MDC1 ABCF2 SF3B1 KPNA1 WDR83 ZC3H18 EXOC3 RIPK2 SLC25A1 HNRNPA2B1 PPIL2 RPS3A BCLAF1 HTATSF1 KRT2 RPL21 NUP210 NKRF LUZP1 PRCC SPCS3 GFPT1 ENAH ESYT1 DHFR PHB2 RRP15 FASN HSPH1 ENO1 PPM1G NUCKS1 CENPM POLE PSMC1 IPO11 RAN HEATR1 HBA1 HMGA2 CEBPZ CACYBP RPS19 STK39 MYBBP1A PDCD6 WNK1 STT3A RTF1 ATXN10 MRPL24 PRPF31 RFC2 DMTN GATAD2B PSMA1 DBT RPS12 BRIP1 RBM39 NDUFA13 PKM MCM7 PSME3IP1 SRP68 SSRP1 CHP1 C11orf98 FAM50A UTP3 FKBP1B SNU13 PELP1 KIN EEF1E1 BZW1 NAA50 FBXW11 TM9SF3 GEMIN4 PPP2R1A MRPL49 PCNA SPTY2D1 MYH9 TASOR RAD21 UFL1 SUGP2 RPL7A PRDX4 RPS27 PRKRIP1 EIF4E2 SKIC2 SNW1 RAPH1 RPS24 PHB1 GMNN MON2 SLU7 RBBP7 ORMDL3 DCAF13 TIMELESS SLC22A12 WDR37 EPRS1 PRPF6 KRT8 STAT1 RFC4 RPS18 PRDX1 CCDC137 TRMT10C TUBA1C NHP2 TRAP1 RPL7L1 SLC25A4 HNRNPK PTPMT1 ACAD9 NACC1 RPL13 SLC3A2 SLX9 IARS1 EHD4 SLC25A6 LDHB ASCC3 PPIH CYP26A1 POLRMT KBTBD6 HNRNPA3 CCT5 SCAF11 TUBAL3 PCDHB1 ALB ZCRB1 INO80B TRRAP SPDL1 LCN2 KPNA2 RBM15 ADD1 LRRC40 MRPS21 RO60 SEC16A POLA2 POLR2H RFC1 LIG3 ATP2A2 RPL6 COXFA4 TMEM41A UTP20 SFPQ HDGF PFKM PLRG1 DDX10 ERICH1 NUCLEOLIN FAF2 BPTF ZNF148 NUP133 BAG6 PSMA6 ECH1 PUM3 MTPAP DDX1 NUB1 TP53BP2 POLD1 PARK7 GATAD2A SUPT16H RPS6 PTBP1 POGZ JPT1 RPS3 TFG ERH OFD1 RPL9 KRT6A ATP5F1D MCM5 FSAF1 RPL27A PARN RBM28 RPL28 IDH3B RAD50 TFAP4 NECAP2 NDUFA12 SEC22B CHD1 SDF2 WDR75 EDC4 RPN1 PRPF19 MRPL10 DNAJB11 YIF1B TCP1 KIF5B OTUD4 KTN1 FADS1 CCT7 PARP1 GPATCH1 ANAPC7 NUP50 PIP CDIPT SPAG9 URB1 STAG2 DSC1 NUP214 CHMP4B KRT16 PPAN SRP14 NUDT21 PSMC3 CUL3 RPLP1 HNRNPH1 EIF3L COMT FYCO1 TIMM50 HERC1 RSBN1 DHX38 PTCD3 SLC25A10 XPO1 DHX16 SMARCA5 LTF DROSHA NXF1 KRT19 PSMB2 PC EXOSC5 RPL10A PGM3 CCT4 UCK2 ELAVL1 CUL4B RRP1 GAR1 NDUFC2 ZNF420 HNRNPU PSME3 VDAC3 STX18 PSMC6 FLVCR1 GPATCH4 DNTTIP2 HYOU1 LGALS3BP DNAJC13 ARCN1 LAMA4 EIF3M EIF3A GAPDH APOD MYL6 PPP1R8 SERPINB3 RPRD1A SUPT6H ECPAS ILKAP BAZ2A EIF2A PHGDH RPL4 NSUN2 DNAJA2 SMNDC1 HNRNPM RPL38 DERL1 RIF1 EXOSC10 IPO5 ZW10 SNRNP40 C8orf33 ILF2 LYZ MRPL43 INCENP MCCC2 RBM19 RPL24 MTHFD1L TSFM HSD17B4 SNRPD3 MAPRE1 SSB AP3S1 PDS5B ETFA CASP14 TRIM28 PHF23 IRS2 NCKAP5L EMD CBX3 TMEM11 LARP4 CTBP1 NSD3 BAG3 TCOF1 GCN1 IGF2BP1 HUWE1 XIRP1 SARNP REXO4 KIF23

Column: mmc1.xlsx-TurboID_MQ_output-Unnamed_6
Genes (1077): CMTR1 MCCC1 NACA TTC9C ENAH MAST3 VIPAS39 DDX6 RPL7A ACTG1 SFPQ NAT10 CNDP2 UBE2O JUNB LDHB PRDX6 CHD2 LMCD1 RTRAF ELAVL1 TCF12 POLD3 PLOD1 CHTOP POLR2H CSDE1 RTN4 SFXN1 GKAP1 XRCC6 RPL19 FNBP4 H1-0 LMO7 ACLY SNW1 LASP1 ADAR SAP30BP CPSF7 ECE1 RPS3 LSM14B CAVIN1 HNRNPK ARHGAP24 SNRPE LZTFL1 RPL18 PFDN5 SF3B5 SBNO1 INF2 STEEP1 ACOT7 SEC24A MSH2 FAM111A XPO1 EEF1D CLINT1 TTC1 SLC25A11 DOCK7 TRIP12 RAVER1 TENM3 TRIM25 SYAP1 NUP214 ELP6 MCM3 RAB13 TIMM50 TUBB KRT14 SPAG5 LRSAM1 RANGAP1 HNRNPA0 PFKM ARHGAP29 MAP1B PDS5A RPL23A PDLIM4 PRPF19 PRRC2C GNGT1 EEF2 RACK1 CNOT1 PSMA4 CDK18 PHLDB2 RPS24 ZBTB10 PRKAG1 EP400 KLC1 PCNP CYFIP2 SNAP23 TNRC6B SUPT5H EHBP1 COPA MYOZ2 CACNA2D2 GPS1 TPD52L2 SMG8 FXR1 DDX10 XKRX BRCC3 POU1F1 DHX38 RBM22 BICD2 NELFE USP10 MED20 GSN MTA2 EIF3K RP9 RPL18A VBP1 RANBP1 PSMC1 LARS1 STAM FHL1 PSME3 RUVBL2 GSTP1 NCAPG SMCHD1 TUFM PXN CARS1 NUDCD2 CHORDC1 RAE1 NUP88 SUPT16H HCFC1 KRT19 SFN CYFIP1 LBR BICD1 TJP1 SRP54 RPL8 TUBB3 USP32 YWHAQ TAB1 ZC3H14 PPP1R10 CTPS1 VDAC1 GART WDR36 H4C1 RFC3 PARP1 CLNS1A COPZ1 STIM1 MSH6 NUCLEOLIN VIM HEATR5B NSFL1C EPS15L1 SH3GL1 PTPN12 PDE11A LARP1 TYMS PALM2AKAP2 POLR2A TPR PPP1R18 TAB2 MOB4 NECTIN2 SNRPD2 POGZ HGS PPP2R1A MAP1A PPP4C EIF3B IMPDH2 EIF4E NUP153 MAGEC1 PPP1R12A CELF1 ORC3 CNTN1 CCT6A P4HB RPN2 NCOR2 SPTAN1 PPP1CC AMPD2 BIN1 SPTBN1 RPL13 ARF4 CAP1 KIAA1143 HNRNPH1 PSMD1 EIF3E NUDT5 IPO7 MCCC2 VARS1 RPA1 MCM6 ELOB CHMP2B CAND1 NOP58 RPS13 DNAJC21 GSPT2 AASDHPPT PTPN23 HSPB1 SF3B4 CAPZB PEA15 TLN2 CHMP5 SF3B3 ACTR10 TOM1 NONO RPS2 NDRG3 SNRPA1 SNRPB2 PRRC1 NUMA1 SNX2 EIF4G1 CNN3 XRCC5 PHAF1 TRMT112 PRPF6 TNRC6A GOLPH3 HNRNPM EXOSC1 ZNF790 RPS18 NPM1 ZFR DYNC1LI1 LDHA EIF4B TARDBP CEMIP2 CNN2 CORO1C UTP14A CCT8 MAP7D1 NUP50 PSMD3 TRAPPC3 HDAC1 LMNA ASS1 DHX16 IARS1 MIS18A VCP SURF4 EXOSC4 DPYSL2 YWHAH AGFG1 PBK DDX18 ATG3 HEATR1 CNIH4 ZNF148 ETF1 COPB1 TBC1D23 TOMM40 EDC4 DNAJA1 LIMS1 ZNF185 MYH10 LPP PABPN1 ACIN1 SYMPK FKBP15 MINK1 SLC25A10 SPDL1 AP3S1 PARD3 AHCY EZR KPNA2 DDX46 BAX ZC3H15 HNRNPR DDX23 XAB2 CAPZA1 DCAF7 FLG2 CFL1 HSPA8 ASAP1 ESYT1 AKAP12 BRAT1 CTNNB1 PHB2 ATP5F1B TRA2A EIF3F IGF2R PINX1 UPF1 MED12 RBX1 RPAP3 KRT18 CLIC1 KRT10 NCAPH EPB41L2 CDC73 EXOSC10 CFDP1 ACACA MCM5 RPL15 EEF1B2 AHNAK ITGB1 RBM14 ACTN4 CDKN2AIP FBXO41 RPS23 RPL21 SNX5 EXOSC2 TECR ACTB POP1 VPS28 HNRNPA3 ILKAP SNRPF CHERP IPO9 TOMM22 RPL14 PAM16 RFC4 GAPDH FAM50A SMAP1 EDC3 MBNL1 NUP160 RPL7 RPLP2 SNRPA MCM7 RANBP2 OGT SMG1 CSRP1 FAM120A ARFGAP2 RB1 ZNF638 UBR4 PRPF3 ARHGAP35 HNRNPH2 COPS3 FASN DYNLL1 YLPM1 RBBP6 RPS12 ATXN2L CAD DHX9 PHGDH COPS7A RAB1B SRP68 LUZP1 DNAJC9 SF3B1 SAFB2 ATP5F1C IPO4 PSMD2 RFC5 PKN1 YBX1 NES BAIAP2 WASL PPP1R13L NFAT5 STRN CEP170 GPHN RTKN PDLIM7 GTF2F1 GTF2F2 DCD SAFB USP16 EIF3I MCAM BMS1 LYPLA2 GNE PCCB KRT8 DPYSL3 CHD5 LRPPRC NAP1L1 NOP56 VCL CCNT1 RPL28 ST8SIA3 TFG CISD2 SNRPD1 DSG1 CHD4 XPNPEP3 MSN USO1 EMD TRIM28 NOSIP PFKL H1-2 POLR2I SVIL SNX1 NUFIP2 PPIL1 CCT4 NUDC RPN1 MTREX TAF6 SCAF11 DNTTIP2 HSPA9 ZC3HAV1 TJP2 TMEM263 RPS8 SNAP29 SMARCC1 BOD1L1 STAT1 KPNA1 PFKP MASTL TOM1L1 EIF3M SMARCC2 STBD1 JPT1 VPS18 RPS11 ANKRD53 UBAP2L CHP1 NOL6 RPL38 FHL2 MRPS9 DHCR7 SF3B2 MKI67 PSMC5 GTF3C1 UQCRC2 EHD4 FAM114A2 SERBP1 SON RBM17 KIF1B EIF3H MBD3 NBEA SPC25 UNC45A SSRP1 PRPF8 EIF3L ADSL STAT3 FUBP1 SF3A2 MIOS RBM19 EFHD2 MAT2A HSPH1 RGPD4 RPS9 SMC2 PAK2 MTDH GEMIN7 GCN1 NNMT RSU1 KTN1 MYH9 BABAM2 ANXA1 SNX6 LAMTOR4 HSPA5 MATR3 BUD13 SLK EIF3D POLR2B ERP44 PDAP1 HDAC2 PPFIBP1 SLC16A1 CHMP4B EXOSC6 ELP5 CTTN MVP SRPRB FLNA NPM3 CKAP5 CCDC9B DRG1 TENM2 RPS27 CHMP1A SLC1A5 IGF2BP3 CAPRIN1 DCTN3 GTF3C5 HM13 TBPL1 MAP4 TXN YAP1 SCAMP1 TK1 RPL24 SESTD1 SEC23B CCDC6 JUND AP1S1 DUT PAICS TUBB6 CNOT2 ATP6V1A LZIC AIMP2 CDHR2 RBM10 RAB11FIP5 SMARCE1 SPECC1L RAMAC CNOT12 CCT7 RPL34 KPNB1 TBCB EIF5 RPL5 EIF2A SEC11A RIC8A RAI14 JUP KLC2 RPS27L RPL32 KIF5B EPB41L3 PFDN2 RPL17 DDB1 PABPC1 EEF1G LARP4 HAT1 EDF1 AHSA1 OIP5 TUBA1C DBNL USP7 WBP11 PLEKHA5 PSMD11 DAP3 EML4 IK BLTP3A CAPN2 SLC25A1 ADNP NCBP1 LUC7L3 XPO5 SNRPD3 NUP43 DBN1 HSP90AB1 ANKRD34C PSMC3 HP1BP3 CRYAB VASP SIPA1L1 RPL10A HSPE1 MRTFB PHB1 RUVBL1 GEMIN2 NELFB CAPNS1 MARCKSL1 HKDC1 FBL CPSF6 MMS19 PDLIM3 ATP5F1A HRNR FASTKD2 LIMA1 EIF2B3 ASCC3 SYNCRIP DNAJA2 CBX3 PFDN1 LAMTOR1 RPL27 KPNA3 RBM8A SART3 STAG1 RBM12 SLC25A3 SHTN1 SART1 HNRNPC VAPB KRT9 LIG3 RPL11 TXLNA TCP1 DST IQGAP1 SYNPO SQSTM1 S100A9 SCYL2 SNAPIN DSG2 AAK1 HNRNPU PCCA RALY SLC7A6 CHAMP1 WIPI2 RPL36 PCBP1 MACF1 PSMC2 EEF1A2 NOP2 RPS7 RPS3A LIMD1 IGF2BP2 GIGYF2 PYM1 UBAP2 CORO7 PEX14 RPL35 FABP5 FIP1L1 CCDC125 SMC3 NAA50 SCRIB KDM3B TLN1 ACTR1A DNM1L ADRM1 NEK9 PPIL2 THRAP3 CCT5 ADD3 AP3D1 ARL1 CSPG4 PSMC4 ZFP91 DHX15 PRKDC PUF60 PALLD ILF2 FAM114A1 NDUFV2 CALD1 SLC4A7 PUS1 G3BP1 CEP43 RPS15A CD2BP2 RPL31 SPART BCLAF1 ZNF384 SPAG9 RPS6 YWHAZ PRCC TRIM33 HNRNPUL1 TWF2 TOP2A PIH1D1 RPA2 ILK TIPRL ITGA3 DLG1 CTNNA1 SNX9 MAGED2 FOSL2 CTR9 NUP133 DSTN TRMT6 LRRFIP1 PHAX POLR2M G6PD CRIP2 ENO1 STIP1 NLRP7 MRE11 TNPO1 SLAIN2 COG2 NIBAN2 COPRS PPP4R2 EPRS1 RTCB RNMT TBL1XR1 PDCL3 RPL23 PLEC NUMB RYR2 TP53BP1 CACYBP RPL6 HNRNPDL SUGP2 SEC24B DIAPH1 KRT16 KHDRBS1 AP3B1 EIF3G IFIT5 HNRNPH3 USP24 HSP90AA1 STK10 ROCK2 ABCF3 CAPZA2 BCAP31 DYNC1LI2 EIF3A S100A2 CIAPIN1 MB21D2 HDLBP EPS15 FERMT2 PSMC6 CALML5 RPL3 GAPVD1 SLTM KRT1 NUP54 ZNF281 SNRNP40 SLC2A1 CCNH VDAC3 FLNB KRT5 RPS16 OR5M9 XRN1 FHOD1 AFDN UFD1 HBS1L MRPS34 DDX42 SPCS2 NUP93 PPIH GTF2A1 RARS1 DNAAF2 TCERG1 IGBP1 RPL35A IRF2BP2 USP5 SPON1 YKT6 NCBP3 PPP1CA SMG9 RPL29 SLC3A2 DFFA ADD1 NDUFS1 PPME1 RPS14 ELOVL1 S100A7 ZMYM6 RPL12 KRT2 CAV1 GFPT1 SF3B6 TXNRD1 STRAP DDX21 SKP1 TMSB10 RAB18 ACTN1 PLIN3 MAGEA1 SLC7A5 SH3PXD2B WDHD1 FLNC GPKOW CTNND1 ZYX MPRIP EXOSC9 BAG2 SPATS2 RPL10 ZCCHC3 MDGA1 MYO6 RPL27A CEP350 SMN1 MAPRE1 FUBP3 NAP1L4 RPL9 ARFGAP1 RPL4 SNRNP200 PPP1CB WDR82 CCT3 MAGEB2 PSME3IP1 PPP6R3 KRT17 HNRNPA2B1 NUP98 RPS15 ARHGDIA YWHAE IFI16 KARS1 CRMP1 ERCC6L SRPRA CCT2 RSL1D1 EXOSC3 EIF3J DHRS2 CKAP4 TAGLN GATAD2B BABAM1 NCKAP1 TRIO COPS4 DAG1 MYL6 EIF2S1 ABCF1 DARS1 MYO1C TGM2 SCFD1 GSDME RHEB NCAPD2 MTHFD1 TMEM33 EFTUD2 ABLIM1 CDV3 SWAP70 TAGLN2 RAB3GAP1 SMARCA5 ARPC4 CCDC43 SYNRG EXOC4 RPL22 USP15 KHSRP SERPINH1 SH3KBP1 WDR33 POLR2E CD2AP RTL4 COL6A6 PC PRPF40A SF1 CDK9 PRPF4 TMPO USP47 SMC4 PRDX1 RECQL MBOAT7 SUGT1 DCTN2 PKM PDCD6IP CSE1L DYNC1H1 SF3A1 TGFB1I1 TMOD3 ZNF609 RPS20 ZC3H11A TBC1D24 H3-7 HDGF NF2 GSPT1 GTF2E1 CCAR2 PPP6C XPOT ERH RBM25 HNRNPL SEC23IP KPNA6 PRSS3 SEC23A AHNAK2 DKC1 EXOSC7 DDX17 TSG101 DDX5 IPO5 EIF4G2 TWF1 DNAJC13 TM9SF3 RPSA DMD COG3 TSN VDAC2 PLAA RAN NDRG1 TPD52 HSPA4 PES1 G3BP2 NUP62 NASP GEMIN5 CDK1 LIG1 SEC22B HNRNPF RNF20 BUB3 SMARCA1 ABRAXAS2 WDFY1 U2SURP SDF2L1 AIMP1 HUWE1 NUDT21

Column: mmc1.xlsx-miniTurboID_MQ_output-Unnamed_6
Genes (853): TSR1 U2SURP UBR5 RPS14 IGBP1 RPL5 ATG13 DYNC1H1 NOP56 SLC25A3 MYH15 POLR3C FARSA DNAJC9 INTS6 MDH2 DDX42 SYAP1 ENO1 RPS6 CCDC43 TFG PSMA4 ELP1 EIF3F SUGP2 GET4 DNAJA1 HMGB2 SRRM2 ADRM1 TK1 GPATCH1 DPM1 EXOSC7 CAPZA1 G6PD EIF3B DHX9 FBL SCAF11 EIF3M RPS7 PTCD3 DKC1 ACTB CNOT1 SLC25A1 CAD YWHAQ CBX1 KRT16 PCCA SRPRB RUVBL1 DBT MRPS35 PIP HAT1 RPL24 DHX38 KRT13 WDR36 GATAD2B CFAP43 TUBB6 SRSF7 RPS24 SRFBP1 ALB ANAPC1 CLINT1 DNAJB6 AHNAK CYLD COPS3 SPTAN1 CAPNS1 RPS18 FUS NOP58 EXOSC8 IMPDH2 PDIA3 SFXN1 ACOT9 LARS1 RAN KDM1A EIF5 RIF1 CCT2 PPP1CA CSTA RBBP7 DRD5 EXOSC9 NDUFAF7 EXOSC6 CCT3 KRT85 PA2G4 EIF3I ACTG1 MAP4 LDHB PTBP1 GPN1 MDC1 PCCB POLR2H PRPF19 ATXN2L SFPQ CNOT9 EZR RPS13 VPS36 MIF HSPD1 LDHA BAG2 UBA1 RACGAP1 NPM3 SURF4 PCBP1 RPL8 GSTP1 RTRAF SMARCD3 FLG2 MRTO4 RALBP1 POLR2E HSPA9 CHTOP HPRT1 ELAVL3 PRPF3 C1QBP DDX23 DNAJC8 YBX1 WDR5 BABAM2 PPIE SSRP1 RAB7A BCAP31 SF3A1 LSM3 EXOSC4 NASP PPP1CC RBM39 SLC25A10 FAU WIZ S100A7 NUDT5 GTF2F1 COG3 PLAA TCOF1 OR4K15 RPL6 BPTF RANGAP1 CASP3 C1orf174 GSPT1 TUBB3 HNRNPA2B1 RPS25 NUP50 GPKOW MAP1B PSMA3 KPNA6 MON2 CDCA5 XRN1 MYH9 NUP214 SKP1 ELP4 CTTN CHMP4B RBM17 EXOSC5 PSMA6 KRT5 CNN3 GSPT2 FSCN1 TARS1 OGT U2AF2 KRT1 SMCHD1 BRCC3 RBM25 SNRPA1 LRRC59 SERBP1 MFSD2A STAMBPL1 CHERP POLR2A HSP90AA1 TAGLN2 RPS5 ILF2 RPL36 RUVBL2 MCCC2 TRIM25 RPL9 RPL13 KPNA3 REXO4 NELFE EEF1E1 HNRNPA0 CFDP1 CSTF2 ZMAT2 DDX5 USP2 CNOT11 H4C1 PRDX3 FHL1 HNRNPF IPO7 EIF4G2 PRDX4 RPL15 PEX14 AURKB VDAC1 DIMT1 ZNF384 BAZ1B PHB1 PCNP CAPZB TOR1AIP1 CBR1 POP4 TOP2A MAD2L1 ARPC4 HNRNPH1 ANXA5 RCC2 BABAM1 PSMC4 PFN1 HACD3 CCAR2 LBR STIP1 SLC25A11 IDI1 SARNP KIF23 MRPS2 SERPINB3 UCHL1 CDCA2 LSM8 DNAJC13 MGA FAF2 ILKAP GTF3C5 AZGP1 GAPDH HTR1E SF3A2 UPF1 SKIC8 RPL31 XRCC5 PSMA5 TRIP12 PPM1F NUP153 RPL17 GTF2E2 ZNF24 XPOT NCBP1 CLNS1A CDK1 NAB1 PARK7 EIF3E EIF4B NOSIP CNIH4 HMGA2 RPS4X PRRC2A ADAR LEMD3 TDP2 ARF4 SF3B3 NCKAP1 UBAP2L TRIM28 DDX17 TCP1 YWHAH EPRS1 BCLAF1 USP7 FAM120A EIF4G1 ATP5PO EFTUD2 CBX3 EPB41L3 EPS15L1 SNRPB2 EMG1 NIPBL ARL15 PTMA RPL23 LGALS2 PPIA NONO BRCA1 FAM50A SNRNP40 PSMC1 TMPO SNRPA DYNLL2 SNCA PGK1 LYPLA2 PC HSPA5 TKT POGZ CCT8 WDR70 PINX1 CD2AP ERH RPS16 EEF1B2 POLR3G PKN1 USP10 RPL3 STUB1 TMF1 RBM8A MATR3 XPO1 POLA1 KIAA1671 PSMD2 PRMT5 ACACA TIPRL GTF2I SMARCA5 RANBP2 YWHAB SLC25A6 CCT5 PCMT1 PSIP1 CALML5 KRT18 CNOT12 PSMB5 CDC73 TMCO1 RPL35A HDDC2 PDLIM1 C1orf35 HNRNPH3 PRPF8 WRNIP1 YBX3 DBN1 RPS11 DEPDC7 SPAG9 FLNA SERPINH1 ASCC2 HSPE1 GCN1 RPL14 VDAC3 SNRPE NFKB2 ZFP91 H1-2 RPN1 RPL4 RPL7 STEEP1 AIMP2 RNASEH2A CCT6A PPP2R2A CLTC RPL23A FASN APBB1 EEF2 ZW10 HSP90AB1 HMGB1 LUZP1 WAPL GTF2F2 LMNA PLIN3 SUB1 GIGYF2 FLRT3 EPS15 UBE2M CDC37 RPS20 UQCRC2 ADSL IARS2 PPIH SF3B1 HNRNPC NEDD4L SMARCE1 ACACB CAND1 CDK9 RPL30 FKBP4 INCENP RPP30 RPL18A RPL13A PCNA ELOB STRAP ISY1 COPB1 DRG1 CPSF6 EMD CTPS1 TUFM NUBP2 KRT9 RPL32 PRDX2 SRSF9 SNU13 AHSA1 SNRPF IK SLC7A5 DARS1 GLO1 ELOC MYO6 SLC25A4 YWHAG TXN CDYL KRT12 ELP6 H1-10 KRT6B DIAPH1 TRAPPC3 CMTR1 HNRNPA3 MBD3 TARDBP PDAP1 DDX46 PDS5A PPP6C HDGF CDCA8 RPL10 PARP9 PRKDC PDCD4 HDLBP DCD TRIM24 FABP5 MRPS34 BUB3 STIM1 DDX21 HMGCS1 THRAP3 JPT1 RPL34 ARHGDIA PSME3 WDR82 RPL19 RFC4 ATP5F1A RPS9 ATP6V1A TPX2 PHB2 SSR4 CTCF RPL21 CHAMP1 TUBA1C GAPVD1 AKAP12 EIF4A3 HSPA4 TAB3 EDC3 ORC3 EHMT2 BCAS2 BCS1L EXOSC2 LYZ DCUN1D5 PSMA1 PRPF6 CEP170 PSMC3 PRPF4 ZFYVE16 CCT7 EXOSC1 EEF1G RPS3 AP3B1 SCRIB RBM14 CUL4B RPL18 MYBBP1A ELAVL1 RPL10A PPA1 NACA ACLY MAGEB3 HP1BP3 PSME3IP1 CMSS1 XPO5 NAP1L1 AFDN PSMC2 ASRGL1 SMARCA4 RPL29 NUDC CEP112 HSP90B1 ABRAXAS2 TPI1 RPS19 MRPS9 SF3A3 ATP6V1H GPATCH4 HDAC2 IPO4 DBNL SF3B6 PHAX OIP5 IGF2BP1 RBBP4 KHSRP DNTTIP2 DPYSL3 DHX15 NUMA1 NAP1L4 DERA DPYSL2 LSM4 CORO7 NUDT21 SRM RABL6 EXOSC10 UBR4 EEF1D RPL28 SYNJ2 ARL2 EXOSC3 MCM7 SAFB2 RPA3 HNRNPAB RPA1 PMS1 KRT8 MRE11 SCN10A PTPMT1 BMS1 KRT10 ATP5F1C MYL6 BICD2 HBA1 SPART HEATR1 EDF1 SNRPD1 PAK2 CFL1 ADNP SON TRIP13 UTP14A MACROH2A1 AHI1 RPL27 CHMP2B RPS3A HSD17B10 TOMM22 XAB2 SPAG7 SRSF3 RPL12 GTF2E1 STOML2 WNK1 SNRNP200 RACK1 SRPRA VIM PCGF6 RBM22 PPP2R1A CPVL RPS2 DYNLL1 DNMT1 ACAT2 BRD2 HDAC1 SSBP1 PHGDH ARL1 GEMIN5 ASTN1 HNRNPK RPL11 MCM4 PDIA6 ATP1A1 RPL22 EHMT1 MDH1 MCCC1 KRT14 NUCLEOLIN PABPN1 PPIL3 HSPB1 ACTR1A CALD1 CHD4 TPD52 PRDX1 NPM1 SHMT2 LSM5 RPS28 YWHAZ ZCCHC3 RTN3 GRB2 KIF4A CSE1L SNRPD2 AP3D1 SSB SLC25A5 KRT2 BOLA2 LSM2 PPIL1 CKB RPLP2 MARCKS RTCB KIF14 RNASEH2C SFXN4 SF3B4 SART3 GOT2 RBM23 PSMC6 TRIP4 ANXA1 RPS17 SMC1A SF3B5 SF3B2 RFC3 TPD52L2 PSMC5 PYCR2 KDM3B CAPZA2 HNRNPU NUBPL F7 CIMIP6 NDRG1 GLYR1 TPR POLR2M ALYREF KANK1 SKA3 TLN1 FEN1 HNRNPM RPS8 CACYBP VDAC2 PRPF40A DHCR7 CORO1C RABL3 SNX5 EIF4E S100A9 SRP14 G3BP1 PPP1CB RPL35 HSD17B12 ATP5F1B MAPRE1 HCFC1 RPS15 STMN2 PRDX6 CKAP4 EIF4H MKI67 EFHD2 EIF2B3 COPZ1 SAFB DNAJA2 HSPH1 VPS28 SMARCC2 HELLS APRT COMMD10 ASCC3 PDZRN4 MRPS28 RPS15A AQR RPSA SYNRG S100A8 YWHAE HMCES TXNDC2 PSMD14 CANX RANBP1 PAICS TP53 POLR3F KIF22 TMEM33 GPI ERCC5 MRPS31 FRG1 RNPC3 SLC3A2 MASTL SYMPK RPS12 CSNK2B PARP1 MRPS23 GTF3C4 XRCC6 ILDR1 PRRC2C AHCY HSPA8 PKM ZNF281 DOCK7 CLIC1 KPNB1 PSMB6 CEP350 ZNF512B CCT4 MTA2 TDRD3 AGFG1 PFDN2 SF1 MSH6 SRP54 ELOA NOL6 SHTN1 SLK SART1 KPNA2 MIS18A TUBB KIFC1 SNW1 SNRPD3 RPL7A PUF60 RBM26 MED23 ALDOA EIF3A RPL27A CKAP5
